Paper: PMC6858565 (part 2 of 3)
Source: Rummagene, which extracts columns of genes from supplementary tables. Genes are given as human symbols even where the study used another organism, and not in the table's order.

Column: NIHMS1539058-supplement-Table_S2.xlsx-Table_2_2-Supplementary_Table_2_2_List_of_the_retained_introns_detected_in_the_transcriptome_of_THP-1_cells_using_edgeR_limma_algorithm
Caption: 2974 retained introns (RIs) in the transcriptome of THP-1 cells (Extended Data Fig. 4a, **Supplementary Table 2**)
Genes (1776): AAMP ABHD17A ACAA1 ACAD10 ACAD9 ACADVL ACCS ACIN1 ACOX1 ACOXL ACSF3 ACTB ACTMAP ACTR1B ADAM10 ADAM15 ADAR ADAT1 ADAT2 ADD1 ADRM1 AEBP2 AGAP6 AGO4 AGPAT2 AHSA1 AJUBA AK2 AKAP1 AKAP13 AKAP8 AKAP8L AKR1A1 AKT1 ALDH4A1 ALDOA ALKBH6 AMPD2 ANAPC1 ANAPC2 ANAPC5 ANKLE1 ANKMY1 ANKRD10 ANKRD11 ANKRD13D ANKRD28 ANKRD52 ANKZF1 ANPEP ANTXR2 AP1S3 AP2A1 AP2M1 AP3M2 AP5M1 AP5Z1 APAF1 APBB3 APC2 APEX1 APH1A APOC2 APOO ARAF ARFGAP1 ARFIP2 ARFRP1 ARGLU1 ARHGAP30 ARHGAP35 ARHGAP4 ARHGAP45 ARHGAP9 ARHGEF1 ARHGEF11 ARHGEF18 ARHGEF2 ARHGEF7 ARID1B ARID3B ARL13B ARMC5 ARMC9 ARMH1 ARMH4 ARRDC2 ARSA ARSD ASAH1 ASB1 ASB13 ASNS ASTE1 ATAD1 ATF4 ATF5 ATG13 ATG16L2 ATG4B ATIC ATL2 ATP2A2 ATP2A3 ATP2B4 ATP5F1B ATP5F1C ATP5F1D ATP5IF1 ATP5MC3 ATP6V0B ATP6V1D ATP8B3 ATPAF1 ATXN2L AUP1 AURKB AVL9 B4GALT3 BAP1 BAX BAZ1B BAZ2A BAZ2B BCKDHB BCKDK BCL2 BCL2L11 BCL2L2 BCL2L2-PABPN1 BCLAF1 BCS1L BET1 BIN2 BIRC2 BIVM-ERCC5 BLTP3A BMI1 BMP8B BORCS7 BPNT1 BRAT1 BRCA2 BRD7 BRPF1 BRWD1 BTG2 BTK BUB3 C11orf24 C11orf98 C14orf93 C17orf58 C18orf54 C19orf25 C1orf159 C1orf162 C20orf96 C21orf58 C2CD2L C2orf42 C3orf80 C5orf24 C5orf34 C8orf33 C8orf82 CACNA2D4 CACTIN CALM2 CALU CAMSAP1 CANT1 CAP1 CAPN15 CAPZA1 CARD8 CARD9 CARS2 CASC3 CASP1 CBL CBX3 CCAR1 CCDC137 CCDC14 CCDC30 CCDC57 CCDC86 CCDC88B CCDC88C CCM2 CCND3 CCNG1 CCNL1 CCNT2 CCPG1 CCR2 CCT3 CCT6A CCT8 CCZ1B CD151 CD164 CD276 CD33 CD37 CD46 CD70 CDC16 CDC20 CDC25A CDC37 CDC42EP3 CDC42SE1 CDC42SE2 CDCA4 CDCA7 CDCA8 CDIPT CDK1 CDK10 CDK13 CDK17 CDK20 CDK5RAP1 CDK5RAP3 CDT1 CELF1 CELF2 CENPE CENPN CENPT CENPV CEP350 CEP85 CERKL CERS1 CERS2 CES2 CFAP298 CFAP410 CGGBP1 CHAC1 CHD1L CHD2 CHD3 CHEK1 CHFR CHI3L1 CHKB CHPF2 CHST13 CHTF18 CHTF8 CHTOP CIAO1 CIRBP CIZ1 CKAP2L CKLF-CMTM1 CLASRP CLCN7 CLDND1 CLK1 CLK4 CLN3 CMTM1 CMTR1 CNBP CNEP1R1 CNIH4 CNOT7 CNPY3 CNTROB COA6 COASY COCH COG4 COL4A2 COL9A3 COLGALT1 COMMD3 COMMD3-BMI1 COMMD4 COMMD9 COPB1 COPB2 COPS5 COPS7B COPS8 COQ10A COQ4 COQ7 COQ8A COQ9 CORO1A CORO1C COX4I1 COX5B COX7A2 CPAP CPNE1 CPT1B CRACR2A CRBN CREB1 CREBZF CRLF1 CRLF3 CRTC2 CS CSDE1 CSF2RB CSF3R CSK CSNK1A1 CSNK1D CSNK1E CSTF3 CTDNEP1 CTNNB1 CTPS1 CTSS CUL5 CWF19L1 CXXC1 CXXC5 CYB561A3 CYBA CYC1 CYLD CYP1B1 CYTH2 CYTH4 DALRD3 DAP3 DAZAP1 DBF4B DCAF11 DCAF15 DCAF7 DCAF8 DCLRE1B DCLRE1C DDA1 DDIT3 DDX11 DDX17 DDX20 DDX23 DDX27 DDX39A DDX3Y DDX5 DDX56 DEDD DEF8 DEGS1 DEK DELE1 DENND4B DENND4C DET1 DGAT1 DGKZ DHCR7 DHX15 DHX30 DHX8 DICER1 DIDO1 DIMT1 DIS3 DIS3L DKC1 DLGAP4 DLST DMAC2 DMXL2 DNAJB12 DNAJC4 DNAJC9 DNM1L DNMT1 DNPH1 DOK3 DONSON DPP7 DR1 DRC8 DSN1 DTD2 DTYMK DUSP3 DUT DYNC1LI2 DYNLL1 DYNLT5 E2F4 EARS2 ECH1 ECHDC2 EDC4 EDEM3 EDF1 EDRF1 EEF1A1 EEF1B2 EFEMP2 EHBP1 EHBP1L1 EIF2A EIF2AK1 EIF2B4 EIF2B5 EIF2S3 EIF3B EIF3G EIF3M EIF4A1 EIF4A2 EIF4G1 EIF4G2 EIF5 EIF6 ELOB ELOVL1 ELP5 EMC10 EME1 ENDOV ENG ENOSF1 ENTR1 EPB41 EPB41L2 EPHX1 EPOR ERAL1 ERAP1 ERCC3 ERCC5 ERI1 ERLIN1 ESD EVL EWSR1 EXO5 EXOSC7 EXOSC8 EXOSC9 EZH2 FAAP24 FAM120A FAM193B FAM204A FAM32A FAM3A FAM76B FANCA FANCL FASN FASTK FASTKD3 FASTKD4 FBRS FBXL15 FBXL6 FBXO22 FBXO8 FBXO9 FDPS FEM1B FEN1 FES FGD1 FGFR1OP2 FHIP1B FHIP2B FHOD1 FIGNL1 FILIP1L FKBP1A FKBP2 FKBP4 FLII FLNA FLYWCH1 FMC1-LUC7L2 FMNL1 FMO5 FNBP4 FPGT FRY FTL FTO FUBP1 FUCA2 FUOM FUS FXR1 FYCO1 FYRD1 FZD6 GALT GANAB GAPDH GAREM2 GARIN2 GARS1 GART GATD1 GBA2 GDAP2 GDF11 GEMIN4 GFI1 GGA2 GGA3 GIGYF1 GLA GLG1 GLMP GLT8D1 GLUD1 GLUL GLYR1 GMFG GMPPB GNAI2 GNAS GNB2 GNE GNL3 GNPDA2 GNPNAT1 GOLGA3 GOLM2 GON4L GOSR2 GPAA1 GPAT4 GPATCH2L GPHN GPHRA GPN2 GPR108 GPR160 GPS2 GRAMD1B GRINA GRIPAP1 GRK2 GRN GRSF1 GSE1 GSK3A GSS GSTK1 GTF3C2 GTPBP2 GTPBP3 GUCD1 GUK1 H2AZ2 H2BC18 H6PD HADHA HAGHL HAX1 HBS1L HCLS1 HDAC1 HDAC10 HDAC6 HECTD4 HES6 HGS HIBCH HLTF HM13 HMBOX1 HMG20B HMGA1 HMGB1 HMGN1 HMGN2 HMGN3 HMGXB3 HNRNPA1 HNRNPA2B1 HNRNPA3 HNRNPC HNRNPD HNRNPDL HNRNPH1 HNRNPH3 HNRNPK HNRNPL HNRNPLL HNRNPM HNRNPU HNRNPUL1 HOMER3 HOXA10 HOXA9 HP1BP3 HSDL1 HSF1 HSH2D HSP90AB1 HSP90B1 HSPA14 HSPA8 HSPA9 HSPD1 HSPH1 HYAL3 HYOU1 IARS1 ICMT IDH1 IDH3B IDH3G IDI1 IFFO1 IFRD2 IFT27 IFT88 IKBKB IL17RA IL17RC IL1RN ILF2 ILF3 ILKAP IMPACT IMPDH1 IMPDH2 INAVA INCENP ING5 INO80 INO80E INPP5D INPPL1 INTS11 INTS6 INTS6L IP6K2 IPCEF1 IQGAP3 IQSEC1 IRAK1 IRF8 IRF9 IRX3 ISG20L2 IST1 ITGA4 ITGAX ITM2B ITPRID2 IVNS1ABP JAK2 JMJD1C JMJD8 JPT2 JRK JTB KAT8 KATNB1 KATNBL1 KCNN4 KCTD15 KDM2B KDM3B KDM5C KHDC1 KHDC4 KHSRP KIAA0930 KIF17 KIF18B KIF22 KIF2A KLF16 KLF6 KLHDC3 KLHDC4 KMT2B KMT2C KNL1 KNSTRN KPNA3 KPNB1 KRI1 LAMP1 LAMP2 LAMP5 LARS1 LASP1 LAT LDAH LDB1 LDHA LEMD2 LGALS1 LGALS9 LIAT1 LIMD2 LMNA LMNB1 LMO2 LONP2 LPAR2 LRCH3 LRCH4 LRP10 LRP3 LRP8 LRRC14 LRRC41 LSM8 LTC4S LTO1 LTV1 LUC7L LUC7L2 LUC7L3 LYRM7 LYST M6PR MACROH2A1 MAD2L2 MAF1 MAFK MAGED2 MAN1A2 MAN2A2 MAN2B1 MAN2C1 MANSC1 MAP1LC3A MAP2K2 MAP4K4 MAP7D1 MAPK12 MAPK14 MAPK1IP1L MAPK7 MAPK8IP3 MAPKAPK5 MARCHF6 MARCHF7 MARK3 MARK4 MARS1 MARVELD1 MAT2A MATCAP1 MATR3 MAZ MBD1 MBD3 MBD4 MBD6 MBNL1 MCM3AP MCM7 MCRIP1 MCRIP2 MCUR1 MDK MDM2 MDN1 MED1 MED13L MED15 MED16 MED18 MED22 MED23 MED26 MED28 MED6 MED8 MEF2A MEIOB MEPCE METTL13 METTL17 METTL23 METTL25B METTL26 METTL2B METTL3 METTL5 MEX3D MFAP4 MFSD1 MFSD12 MFSD2A MFSD8 MGAT4B MIB2 MICAL1 MICAL2 MICALL1 MICALL2 MIEF1 MIER1 MIIP MKNK2 MKS1 MLC1 MLEC MLKL MLLT1 MLST8 MLX MMP2 MMS19 MNAT1 MOB2 MOGS MORF4L2 MOV10 MPHOSPH6 MPHOSPH9 MRC2 MRPL20 MRPL30 MRPL35 MRPL4 MRPL43 MRPL52 MRPL55 MRPL9 MRPS12 MRPS27 MRPS6 MRPS7 MS4A14 MS4A6A MS4A7 MSH2 MSL1 MTA1 MTA2 MTCH1 MTG1 MTMR1 MTMR11 MTRR MTSS2 MTX1 MUS81 MUTYH MVD MVP MXD3 MYB MYBBP1A MYD88 MYH9 MYL6 MYL6B MYO15B MYO1F MYO1G MYO9B N4BP2L1 N4BP2L2 NAAA NABP2 NACA NADK NAGA NAIF1 NANS NAP1L1 NAPA NARS1 NASP NAT14 NAXD NBEAL2 NCBP1 NCBP2 NCBP3 NCK1 NCKAP1L NCLN NDOR1 NDRG1 NDUFA10 NDUFB10 NDUFS2 NDUFS3 NDUFV1 NECAB3 NECAP2 NELFCD NET1 NFATC2IP NFE2L1 NFIX NFKBIB NFKBIE NFYC NGLY1 NGRN NIPA1 NIPA2 NIPBL NIPSNAP3A NISCH NIT2 NKG7 NKIRAS2 NKRF NKTR NLK NLRC5 NME2 NMT1 NOL6 NOL7 NONO NOP14 NOP2 NOP53 NOP56 NOP58 NPM1 NRDC NREP NRG4 NRSN2 NSMAF NSMCE4A NSMF NT5C2 NT5DC2 NUCB1 NUCLEOLIN NUDT17 NUF2 NUMA1 NUP50 NUP62 NXF1 NXF3 OAS2 OAZ1 OBSL1 OCEL1 ODF2 OGA OGFR OGT ORAI3 ORC2 ORMDL1 ORMDL3 OS9 OSBPL5 OSBPL9 OSGEP OSGEPL1 OTUB1 OXA1L P2RY6 P3H1 P4HB PABIR2 PABPC1 PABPC1L PABPC4 PABPN1 PAFAH1B1 PAN2 PANK2 PAPOLA PARG PARP6 PARVG PAXBP1 PCBP2 PCCB PCDHGC3 PCGF1 PCGF3 PCID2 PCM1 PCNA PCNT PCNX1 PCNX4 PDAP1 PDCD11 PDCD2 PDCD6 PDCD6IP PDE7A PDK1 PDZD7 PELP1 PEX11B PEX19 PEX6 PFDN5 PFKL PGGHG PGK1 PGM2 PGM3 PGP PHAF1 PHB2 PHF10 PHF23 PHF8 PHKG2 PHPT1 PI4KA PI4KB PIAS1 PIAS3 PIEZO1 PIGQ PIGV PIH1D1 PIK3CD PIN1 PIP4P1 PIWIL4 PKN1 PLCB2 PLCD4 PLD1 PLEKHA2 PLEKHG2 PLOD3 PLPPR3 PLTP PLXND1 PMPCB PNISR PNKP PNN PNPLA2 PNPT1 POFUT1 POGK POGZ POLD1 POLD2 POLD4 POLG POLM POLR1C POLR2E POLR2J POLR3C POMGNT1 POT1 PPAN-P2RY11 PPCS PPDPF PPIA PPIE PPIF PPIH PPIL2 PPM1G PPOX PPP1CC PPP1R27 PPP1R7 PPP4C PPP4R3A PPP6R1 PRC1 PRDM15 PREB PRG2 PRIMPOL PRKAG1 PRKAR2A PRKCD PRKCSH PRKRA PRMT1 PRMT2 PROSER2 PROSER3 PRP4K PRPF3 PRPF38B PRPF39 PRPF40A PRR11 PRR12 PRR13 PRR14L PRRC1 PRRC2C PRSS12 PSD4 PSMA1 PSMA3 PSMA4 PSMB1 PSMB10 PSMB4 PSMB7 PSMC4 PSMC6 PSMD10 PSMD11 PSMD13 PSMD2 PSMD6 PSME2 PSME3IP1 PSPC1 PTBP1 PTBP2 PTCD3 PTDSS1 PTEN PTGES3 PTGFRN PTK2B PTMA PTOV1 PTPMT1 PTPN1 PTPN18 PTPN2 PTPN6 PXK PYCR1 PYCR2 PYGL QARS1 QKI QRICH1 QSOX1 QTRT1 R3HCC1 R3HDM2 R3HDM4 RAB11B RAB11FIP2 RAB24 RAB3GAP1 RAB44 RAB7B RABGGTA RABGGTB RABL2A RABL2B RAC2 RACK1 RAD21 RAD23A RAD23B RAD54L RAD9A RAF1 RALGAPB RAN RANBP1 RASGRP2 RASSF4 RBBP6 RBBP7 RBCK1 RBL2 RBM12B RBM17 RBM19 RBM25 RBM26 RBM3 RBM39 RBM4 RBM5 RBM6 RBM8A RBMX RCC1 RCC2 RCCD1 RCN1 REEP4 REEP6 RELA RELL2 REPIN1 RER1 RESF1 RET RETREG2 REV1 REX1BD RFTN1 RFX5 RFX7 RFXANK RFXAP RGPD1 RGPD2 RGS18 RHBDD3 RHOBTB3 RHOT2 RIF1 RMDN3 RNASEH2A RNF10 RNF123 RNF157 RNF166 RNF169 RNF187 RNF213 RNF214 RNF40 RNFT1 RNMT RNPC3 RNPS1 RO60 ROMO1 RPA2 RPL10 RPL10A RPL12 RPL13 RPL17 RPL17-C18orf32 RPL22 RPL23A RPL24 RPL27 RPL29 RPL30 RPL31 RPL36 RPL36A-HNRNPH2 RPL37A RPL38 RPL4 RPL41 RPL5 RPL6 RPL7 RPL7A RPL8 RPL9 RPLP0 RPN2 RPP14 RPRD1A RPS11 RPS12 RPS14 RPS16 RPS2 RPS21 RPS23 RPS24 RPS25 RPS27 RPS27A RPS3A RPS4X RPS6 RPS6KA1 RPS6KB1 RPS6KB2 RPS7 RPS8 RRBP1 RRM2B RRP36 RSRP1 RTN4 RUSF1 RUVBL1 RUVBL2 RWDD2B RWDD3 S100A4 SAC3D1 SAFB SAFB2 SAMD4B SAMD9L SAP25 SAP30BP SAT1 SATB1 SATB2 SAV1 SC5D SCAND1 SCMH1 SCML2 SCYL1 SDF4 SEC14L1 SEC23IP SEC24C SEC31A SEC61A1 SEC61B SEC62 SEH1L SELENOS SEMA4A SEMA4B SENP5 SEPTIN2 SEPTIN5 SEPTIN9 SERF2 SERP1 SERPINH1 SERTAD3 SETD4 SETDB1 SF1 SF3B1 SFPQ SGSM3 SH3BP1 SH3GLB2 SHARPIN SHKBP1 SHLD2 SHMT2 SHOX2 SHROOM1 SIAH2 SIDT2 SIL1 SIMC1 SIPA1 SIRT7 SLAIN2 SLC10A3 SLC11A2 SLC16A3 SLC17A9 SLC19A1 SLC22A15 SLC25A1 SLC25A23 SLC25A28 SLC25A3 SLC25A37 SLC25A39 SLC25A40 SLC25A5 SLC25A51 SLC26A6 SLC29A1 SLC2A4RG SLC2A5 SLC33A1 SLC35A1 SLC35A5 SLC35B1 SLC35B4 SLC35E1 SLC35F5 SLC35H1 SLC38A10 SLC38A12 SLC39A13 SLC39A4 SLC39A9 SLC3A2 SLC41A3 SLC48A1 SLC52A2 SLC5A6 SLC66A1 SLC67A2 SLC75A1 SLC7A6 SLC8B1 SLC9A1 SLFN11 SLFN13 SLTM SMAP2 SMARCC2 SMARCD1 SMC4 SMIM13 SMIM7 SMUG1 SNAPC3 SNRNP27 SNRNP70 SNRPA SNRPA1 SNRPD3 SNX1 SNX12 SNX17 SNX20 SNX33 SNX5 SOCS2 SON SORBS3 SORCS2 SORD SPAG5 SPATA24 SPATA2L SPATA7 SPDYE3 SPG11 SPPL2B SPRYD3 SREBF1 SREK1 SRGAP2 SRP9 SRPK1 SRPK3 SRRM2 SRRT SRSF1 SRSF10 SRSF11 SRSF3 SRSF5 SRSF6 SRSF7 SRSF9 SS18L1 SSBP4 SSH3 SSNA1 SSR1 SSR2 SSRP1 ST7L STAC3 STAT2 STAT6 STIL STING1 STK10 STK11IP STK4 STMN1 STOML2 STRADA STRIP1 STX4 STXBP2 STXBP3 STXBP5 STYX SUGP2 SUN2 SUOX SUPT20H SUPT7L SUZ12 SYMPK SYTL1 TADA3 TAF11 TAF13 TAF1C TAF1D TAF7 TAFAZZIN TAOK2 TAOK3 TAPBPL TARBP1 TARDBP TAX1BP1 TBC1D10C TBC1D12 TBC1D20 TBC1D9B TBP TBX18 TCEA2 TCEAL8 TCERG1 TCF3 TCIRG1 TCP1 TECPR1 TENT2 TEX30 TFCP2 TFDP1 TFEC TFRC TGOLN2 THEM6 THOC1 THOC6 THUMPD1 TIA1 TIAL1 TIMELESS TIMM17B TIMM21 TIMM23B TIMMDC1 TINF2 TJAP1 TK2 TLCD1 TLCD3A TLCD4-RWDD3 TLDC2 TLE3 TMCC1 TMCO4 TMED4 TMEM109 TMEM138 TMEM161A TMEM168 TMEM170A TMEM183A TMEM184C TMEM205 TMEM214 TMEM219 TMEM250 TMEM259 TMEM268 TMEM33 TMEM41B TMEM43 TMEM79 TMEM80 TMEM86B TMOD3 TMUB2 TMX2 TNFAIP2 TNFRSF10B TNFRSF1A TNFSF13 TNPO2 TOMM40 TONSL TOP2A TOP2B TOPBP1 TOR2A TP53I13 TPM3 TPM4 TPP2 TPT1 TRA2A TRA2B TRABD TRAF4 TRAF7 TRAPPC11 TRAPPC5 TRERF1 TRIM14 TRIM21 TRIM28 TRIM33 TRIM35 TRIM41 TRIM46 TRIM5 TRIM59 TRIP12 TRIP13 TRIP6 TRMT1 TRMT112 TRMT13 TRMT2A TROAP TRPC4AP TRPM2 TSACC TSEN2 TSLIG2 TSN TSNAX TSSC4 TTC1 TTC14 TTC9C TTF2 TTI1 TTLL3 TTN TTYH3 TUBE1 TUBGCP3 TUBGCP6 TUFM TULP3 TWNK TXNIP TYK2 TYROBP TYW2 TYW3 U2AF2 U2SURP UAP1 UAP1L1 UBA3 UBA52 UBA7 UBAP2L UBE2D2 UBE2D3 UBE2G2 UBE2M UBE2Q1 UBE2T UBL4A UBL5 UBP1 UBR5 UBXN1 UBXN11 UBXN4 UBXN6 UHRF2 ULK3 UNC119 UNC13D UNC45A UPF1 UPF3A UQCRC1 UQCRC2 UQCRH URI1 USF1 USP19 USP20 USP21 USP3 USP34 USP36 USP39 USP7 UTP6 VAT1 VAV1 VDAC2 VEGFA VIM VPS28 VPS29 WAC WAPL WBP2 WDR26 WDR27 WDR33 WDR4 WDR45B WDR5 WDR55 WDR6 WDR74 WDR90 WDR91 WDTC1 WRAP73 XAB2 XAF1 XIAP XPNPEP1 XPO1 XPOT YARS1 YBX1 YDJC YKT6 YME1L1 YTHDC2 YY1AP1 ZBED11 ZBED5 ZBTB35 ZBTB38 ZBTB44 ZBTB46 ZBTB47 ZC3H11A ZC3HAV1L ZCCHC14 ZDHHC18 ZDHHC20 ZDHHC6 ZDHHC7 ZEB2 ZFC3H1 ZFYVE1 ZIC2 ZKSCAN1 ZMIZ2 ZMYM2 ZMYND19 ZNF101 ZNF12 ZNF148 ZNF207 ZNF213 ZNF224 ZNF275 ZNF282 ZNF316 ZNF324 ZNF384 ZNF394 ZNF429 ZNF430 ZNF438 ZNF480 ZNF500 ZNF512B ZNF513 ZNF516 ZNF518A ZNF589 ZNF592 ZNF598 ZNF621 ZNF655 ZNF692 ZNF740 ZNF746 ZNF747 ZNF76 ZNF766 ZNF773 ZNF775 ZNF814 ZNF841 ZNF865 ZNG1A ZNG1B ZNHIT6 ZRANB2 ZSCAN31 ZSWIM8 ZSWIM9 ZWINT ZXDC ZYG11B ZYX

Column: NIHMS1539058-supplement-Table_S2.xlsx-Table_2_2-Unnamed_1
Caption: 2974 retained introns (RIs) in the transcriptome of THP-1 cells (Extended Data Fig. 4a, **Supplementary Table 2**)
Genes (1779): AAMP ABHD17A ACAA1 ACAD10 ACAD9 ACADVL ACCS ACIN1 ACOX1 ACOXL ACSF3 ACTB ACTMAP ACTR1B ADAM10 ADAM15 ADAR ADAT1 ADAT2 ADD1 ADRM1 AEBP2 AGAP6 AGO4 AGPAT2 AHSA1 AJUBA AK2 AKAP1 AKAP13 AKAP8 AKAP8L AKR1A1 AKT1 ALDH4A1 ALDOA ALKBH6 AMPD2 ANAPC1 ANAPC2 ANAPC5 ANKLE1 ANKMY1 ANKRD10 ANKRD11 ANKRD13D ANKRD28 ANKRD52 ANKZF1 ANPEP ANTXR2 AP1S3 AP2A1 AP2M1 AP3M2 AP5M1 AP5Z1 APAF1 APBB3 APC2 APEX1 APH1A APOC2 APOO ARAF ARFGAP1 ARFIP2 ARFRP1 ARGLU1 ARHGAP30 ARHGAP35 ARHGAP4 ARHGAP45 ARHGAP9 ARHGEF1 ARHGEF11 ARHGEF18 ARHGEF2 ARHGEF7 ARID1B ARID3B ARL13B ARMC5 ARMC9 ARMH1 ARMH4 ARRDC2 ARSA ARSD ASAH1 ASB1 ASB13 ASNS ASTE1 ATAD1 ATF4 ATF5 ATG13 ATG16L2 ATG4B ATIC ATL2 ATP2A2 ATP2A3 ATP2B4 ATP5F1B ATP5F1C ATP5F1D ATP5IF1 ATP5MC3 ATP6V0B ATP6V1D ATP8B3 ATPAF1 ATRIP ATXN2L AUP1 AURKB AVL9 B4GALT3 BAP1 BAX BAZ1B BAZ2A BAZ2B BCKDHB BCKDK BCL2 BCL2L11 BCL2L2 BCL2L2-PABPN1 BCLAF1 BCS1L BET1 BIN2 BIRC2 BIVM-ERCC5 BLTP3A BMI1 BMP8B BORCS7 BPNT1 BRAT1 BRCA2 BRD7 BRPF1 BRWD1 BTG2 BTK BUB3 C11orf24 C11orf98 C14orf93 C17orf58 C18orf54 C19orf25 C1orf159 C1orf162 C20orf96 C21orf58 C2CD2L C2orf42 C3orf80 C5orf24 C5orf34 C8orf33 C8orf82 CACNA2D4 CACTIN CALM2 CALU CAMSAP1 CANT1 CAP1 CAPN15 CAPZA1 CARD8 CARD9 CARS2 CASC3 CASP1 CBL CBX3 CCAR1 CCDC137 CCDC14 CCDC30 CCDC39 CCDC57 CCDC86 CCDC88B CCDC88C CCM2 CCND3 CCNG1 CCNL1 CCNT2 CCPG1 CCR2 CCT3 CCT6A CCT8 CCZ1B CD151 CD164 CD276 CD33 CD37 CD46 CD70 CDC16 CDC20 CDC25A CDC37 CDC42EP3 CDC42SE1 CDC42SE2 CDCA4 CDCA7 CDCA8 CDIPT CDK1 CDK10 CDK13 CDK17 CDK20 CDK5RAP1 CDK5RAP3 CDT1 CELF1 CELF2 CENPE CENPN CENPT CENPV CEP350 CEP85 CERKL CERS1 CERS2 CES2 CFAP298 CFAP410 CGGBP1 CHAC1 CHD1L CHD2 CHD3 CHEK1 CHFR CHI3L1 CHKB CHPF2 CHST13 CHTF18 CHTF8 CHTOP CIAO1 CIRBP CIZ1 CKAP2L CKLF-CMTM1 CLASRP CLCN7 CLDND1 CLK1 CLK4 CLN3 CMTM1 CMTR1 CNBP CNEP1R1 CNIH4 CNOT7 CNPY3 CNTROB COA6 COASY COCH COG4 COL4A2 COL9A3 COLGALT1 COMMD3 COMMD3-BMI1 COMMD4 COMMD9 COPB1 COPB2 COPS5 COPS7B COPS8 COQ10A COQ4 COQ7 COQ8A COQ9 CORO1A CORO1C COX4I1 COX5B COX7A2 CPAP CPNE1 CPT1B CRACR2A CRBN CREB1 CREBZF CRLF1 CRLF3 CRTC2 CS CSDE1 CSF2RB CSF3R CSK CSNK1A1 CSNK1D CSNK1E CSTF3 CTDNEP1 CTNNB1 CTPS1 CTSS CUL5 CWF19L1 CXXC1 CXXC5 CYB561A3 CYBA CYC1 CYLD CYP1B1 CYTH2 CYTH4 DALRD3 DAP3 DAZAP1 DBF4B DCAF11 DCAF15 DCAF7 DCAF8 DCLRE1B DCLRE1C DDA1 DDIT3 DDX11 DDX17 DDX20 DDX23 DDX27 DDX39A DDX3Y DDX5 DDX56 DEDD DEF8 DEGS1 DEK DELE1 DENND4B DENND4C DET1 DGAT1 DGKZ DHCR7 DHX15 DHX30 DHX8 DICER1 DIDO1 DIMT1 DIS3 DIS3L DKC1 DLGAP4 DLST DMAC2 DMXL2 DNAJB12 DNAJC4 DNAJC9 DNM1L DNMT1 DNPH1 DOK3 DONSON DPP7 DR1 DRC8 DSN1 DTD2 DTYMK DUSP3 DUT DYNC1LI2 DYNLL1 DYNLT5 E2F4 EARS2 ECH1 ECHDC2 EDC4 EDEM3 EDF1 EDRF1 EEF1A1 EEF1B2 EFEMP2 EHBP1 EHBP1L1 EIF2A EIF2AK1 EIF2B4 EIF2B5 EIF2S3 EIF3B EIF3G EIF3M EIF4A1 EIF4A2 EIF4G1 EIF4G2 EIF5 EIF6 ELOB ELOVL1 ELP5 EMC10 EME1 ENDOV ENG ENOSF1 ENTR1 EPB41 EPB41L2 EPHX1 EPOR ERAL1 ERAP1 ERCC3 ERCC5 ERI1 ERLIN1 ESD EVL EWSR1 EXO5 EXOSC7 EXOSC8 EXOSC9 EZH2 FAAP24 FAM120A FAM193B FAM204A FAM32A FAM3A FAM76B FANCA FANCL FASN FASTK FASTKD3 FASTKD4 FBRS FBXL15 FBXL6 FBXO22 FBXO8 FBXO9 FDPS FEM1B FEN1 FES FGD1 FGFR1OP2 FHIP1B FHIP2B FHOD1 FIGNL1 FILIP1L FKBP1A FKBP2 FKBP4 FLII FLNA FLYWCH1 FMC1-LUC7L2 FMNL1 FMO5 FNBP4 FPGT FRY FTL FTO FUBP1 FUCA2 FUOM FUS FXR1 FYCO1 FYRD1 FZD6 GALT GANAB GAPDH GAREM2 GARIN2 GART GATD1 GBA2 GDAP2 GDF11 GEMIN4 GFI1 GGA2 GGA3 GIGYF1 GLA GLG1 GLMP GLT8D1 GLUD1 GLUL GLYR1 GMFG GMPPB GNAI2 GNAS GNB2 GNE GNL3 GNPDA2 GNPNAT1 GOLGA3 GOLM2 GON4L GOSR2 GPAA1 GPAT4 GPATCH2L GPHN GPHRA GPN2 GPR108 GPR160 GPS2 GRAMD1B GRINA GRIPAP1 GRK2 GRN GRSF1 GSE1 GSK3A GSS GSTK1 GTF3C2 GTPBP2 GTPBP3 GUCD1 GUK1 H2AZ2 H2BC18 H6PD HADHA HAGHL HAX1 HBS1L HCLS1 HDAC1 HDAC10 HDAC6 HECTD4 HES6 HGS HIBCH HLTF HM13 HMBOX1 HMG20B HMGA1 HMGB1 HMGN1 HMGN2 HMGN3 HMGXB3 HNRNPA1 HNRNPA2B1 HNRNPA3 HNRNPC HNRNPD HNRNPDL HNRNPH1 HNRNPH3 HNRNPK HNRNPL HNRNPLL HNRNPM HNRNPU HNRNPUL1 HOMER3 HOMEZ HOXA10 HOXA9 HP1BP3 HSDL1 HSF1 HSH2D HSP90AB1 HSP90B1 HSPA14 HSPA8 HSPA9 HSPD1 HSPH1 HYAL3 HYOU1 IARS1 ICMT IDH1 IDH3B IDH3G IDI1 IFFO1 IFRD2 IFT27 IFT88 IKBKB IL17RA IL17RC IL1RN ILF2 ILF3 ILKAP IMPACT IMPDH1 IMPDH2 INAVA INCENP ING5 INO80 INO80E INPP5D INPPL1 INTS11 INTS6 INTS6L IP6K2 IPCEF1 IQGAP3 IQSEC1 IRAK1 IRF8 IRF9 IRX3 ISG20L2 IST1 ITGA4 ITGAX ITM2B ITPRID2 IVNS1ABP JAK2 JMJD1C JMJD8 JRK JTB KAT8 KATNB1 KATNBL1 KCNN4 KCTD15 KDM2B KDM3B KDM5C KHDC1 KHDC4 KHSRP KIAA0930 KIF17 KIF18B KIF22 KIF2A KLF16 KLF6 KLHDC3 KLHDC4 KMT2B KMT2C KNL1 KNSTRN KPNA3 KPNB1 KRI1 LAMP1 LAMP2 LAMP5 LARS1 LASP1 LAT LDAH LDB1 LDHA LEMD2 LGALS1 LGALS9 LIAT1 LIMD2 LMNA LMNB1 LMO2 LONP2 LPAR2 LRCH3 LRCH4 LRP10 LRP3 LRP8 LRRC14 LRRC41 LSM8 LTC4S LTO1 LTV1 LUC7L LUC7L2 LUC7L3 LYRM7 LYST M6PR MACROH2A1 MAD2L2 MAF1 MAFK MAGED2 MAN1A2 MAN2A2 MAN2B1 MAN2C1 MANSC1 MAP1LC3A MAP2K2 MAP4K4 MAP7D1 MAPK12 MAPK14 MAPK1IP1L MAPK7 MAPK8IP3 MAPKAPK5 MARCHF6 MARCHF7 MARK3 MARK4 MARVELD1 MAT2A MATCAP1 MATR3 MAZ MBD1 MBD3 MBD4 MBD6 MBNL1 MCM3AP MCM7 MCRIP1 MCRIP2 MCUR1 MDK MDM2 MDN1 MED1 MED13L MED15 MED16 MED18 MED22 MED23 MED26 MED28 MED6 MED8 MEF2A MEIOB MEPCE METTL13 METTL17 METTL23 METTL25B METTL26 METTL2B METTL3 METTL5 MEX3D MFAP4 MFSD1 MFSD12 MFSD2A MFSD8 MGAT4B MIB2 MICAL1 MICAL2 MICALL1 MICALL2 MIEF1 MIER1 MIIP MKNK2 MKS1 MLC1 MLEC MLKL MLLT1 MLST8 MLX MMP2 MMS19 MNAT1 MOB2 MOGS MORF4L2 MOV10 MPHOSPH6 MPHOSPH9 MRC2 MRPL20 MRPL30 MRPL35 MRPL4 MRPL43 MRPL52 MRPL55 MRPL9 MRPS12 MRPS27 MRPS6 MRPS7 MS4A14 MS4A6A MS4A7 MSH2 MSL1 MTA1 MTA2 MTCH1 MTG1 MTMR1 MTMR11 MTRR MTSS2 MTX1 MUS81 MUTYH MVD MVP MXD3 MYB MYBBP1A MYD88 MYH9 MYL6 MYL6B MYO15B MYO1F MYO1G MYO9B N4BP2L1 N4BP2L2 NAAA NABP2 NACA NADK NAGA NAIF1 NANS NAP1L1 NAPA NARS1 NASP NAT14 NAXD NBEAL2 NCBP1 NCBP2 NCBP3 NCK1 NCKAP1L NCLN NDOR1 NDRG1 NDUFA10 NDUFB10 NDUFS2 NDUFS3 NDUFV1 NECAB3 NECAP2 NELFCD NET1 NFATC2IP NFE2L1 NFIX NFKBIB NFKBIE NFYC NGLY1 NGRN NIPA1 NIPA2 NIPBL NIPSNAP3A NISCH NIT2 NKG7 NKIRAS2 NKRF NKTR NLK NLRC5 NME2 NMT1 NOL6 NOL7 NOMO2 NONO NOP14 NOP2 NOP53 NOP56 NOP58 NPEPL1 NPM1 NRDC NREP NRG4 NRSN2 NSMAF NSMCE4A NSMF NT5C2 NT5DC2 NUCB1 NUCLEOLIN NUDT17 NUF2 NUMA1 NUP50 NUP62 NXF1 NXF3 OAS2 OAZ1 OBSL1 OCEL1 ODF2 OGA OGFR OGT ORAI3 ORC2 ORMDL1 ORMDL3 OS9 OSBPL5 OSBPL9 OSGEP OSGEPL1 OTUB1 OXA1L P2RY6 P3H1 P4HB PABIR2 PABPC1 PABPC1L PABPC4 PABPN1 PAFAH1B1 PAN2 PANK2 PAPOLA PARG PARP6 PARVG PAXBP1 PCBP2 PCCB PCDHGC3 PCGF1 PCGF3 PCID2 PCM1 PCNA PCNT PCNX1 PCNX4 PDAP1 PDCD11 PDCD2 PDCD6 PDCD6IP PDE7A PDK1 PDZD7 PELP1 PEX11B PEX19 PEX6 PFDN5 PFKL PGGHG PGK1 PGM2 PGM3 PGP PHAF1 PHB2 PHF10 PHF23 PHF8 PHKG2 PHPT1 PI4KA PI4KB PIAS1 PIAS3 PIEZO1 PIGQ PIGV PIH1D1 PIK3CD PIN1 PIP4P1 PIWIL4 PKN1 PLCB2 PLCD4 PLD1 PLEKHA2 PLEKHG2 PLOD3 PLPPR3 PLTP PLXND1 PMPCB PNISR PNKP PNN PNPLA2 PNPT1 POFUT1 POGK POGZ POLD1 POLD2 POLD4 POLG POLM POLR1C POLR2E POLR2J POLR3C POMGNT1 POT1 PPAN-P2RY11 PPCS PPDPF PPIA PPIE PPIF PPIH PPIL2 PPM1G PPOX PPP1CC PPP1R27 PPP1R7 PPP4C PPP4R3A PPP6R1 PRC1 PRDM15 PREB PRG2 PRIMPOL PRKAG1 PRKAR2A PRKCD PRKCSH PRKRA PRMT1 PRMT2 PROSER2 PROSER3 PRP4K PRPF3 PRPF38B PRPF39 PRPF40A PRR11 PRR12 PRR13 PRR14L PRRC1 PRRC2C PRSS12 PSD4 PSMA1 PSMA3 PSMA4 PSMB1 PSMB10 PSMB4 PSMB7 PSMC4 PSMC6 PSMD10 PSMD11 PSMD13 PSMD2 PSMD6 PSME2 PSME3IP1 PSPC1 PTBP1 PTBP2 PTCD3 PTDSS1 PTEN PTGES3 PTGFRN PTK2B PTMA PTOV1 PTPMT1 PTPN1 PTPN18 PTPN2 PTPN6 PXK PYCR1 PYCR2 PYGL QKI QRICH1 QSOX1 QTRT1 R3HCC1 R3HDM2 R3HDM4 RAB11B RAB11FIP2 RAB24 RAB3GAP1 RAB44 RAB7B RABGGTA RABGGTB RABL2A RABL2B RAC2 RACK1 RAD21 RAD23A RAD23B RAD54L RAD9A RAF1 RALGAPB RAN RANBP1 RASGRP2 RASSF4 RBBP6 RBBP7 RBCK1 RBL2 RBM12B RBM17 RBM19 RBM25 RBM26 RBM3 RBM39 RBM4 RBM5 RBM6 RBM8A RBMX RCC1 RCC2 RCCD1 RCN1 REEP4 REEP6 RELA RELL2 REPIN1 RER1 RESF1 RET RETREG2 REV1 REX1BD RFTN1 RFX5 RFX7 RFXANK RFXAP RGPD1 RGPD2 RGS18 RHBDD3 RHOBTB3 RHOT2 RIF1 RMDN3 RNASEH2A RNF10 RNF123 RNF157 RNF166 RNF169 RNF187 RNF213 RNF214 RNF40 RNFT1 RNMT RNPC3 RNPS1 RO60 ROMO1 RPA2 RPL10 RPL10A RPL12 RPL13 RPL17 RPL17-C18orf32 RPL22 RPL23A RPL24 RPL27 RPL29 RPL30 RPL31 RPL36 RPL36A-HNRNPH2 RPL37A RPL38 RPL4 RPL41 RPL5 RPL6 RPL7 RPL7A RPL8 RPL9 RPLP0 RPN2 RPP14 RPRD1A RPS11 RPS12 RPS14 RPS16 RPS2 RPS21 RPS23 RPS24 RPS25 RPS27 RPS27A RPS3A RPS4X RPS6 RPS6KA1 RPS6KB1 RPS6KB2 RPS7 RPS8 RRBP1 RRM2B RRP36 RSRP1 RTN4 RUSF1 RUVBL1 RUVBL2 RWDD2B RWDD3 S100A4 SAC3D1 SAFB SAFB2 SAMD4B SAMD9L SAP25 SAP30BP SAT1 SATB1 SATB2 SAV1 SC5D SCAND1 SCMH1 SCML2 SCYL1 SDF4 SEC14L1 SEC23IP SEC24C SEC31A SEC61A1 SEC61B SEC62 SEH1L SELENOS SEMA4A SEMA4B SENP5 SEPTIN5 SEPTIN9 SERF2 SERP1 SERPINH1 SERTAD3 SETD4 SETDB1 SF1 SF3B1 SFPQ SGSM3 SH3BP1 SH3GLB2 SHARPIN SHKBP1 SHLD2 SHMT2 SHOX2 SHROOM1 SIAH2 SIDT2 SIL1 SIMC1 SIPA1 SIRT7 SLAIN2 SLC10A3 SLC11A2 SLC16A3 SLC17A9 SLC19A1 SLC22A15 SLC25A1 SLC25A23 SLC25A28 SLC25A3 SLC25A37 SLC25A39 SLC25A40 SLC25A5 SLC25A51 SLC26A6 SLC29A1 SLC2A4RG SLC2A5 SLC33A1 SLC35A1 SLC35A5 SLC35B1 SLC35B4 SLC35E1 SLC35E2B SLC35F5 SLC35H1 SLC38A10 SLC38A12 SLC39A13 SLC39A4 SLC39A9 SLC3A2 SLC41A3 SLC48A1 SLC52A2 SLC5A6 SLC66A1 SLC67A2 SLC75A1 SLC7A6 SLC8B1 SLC9A1 SLFN11 SLFN13 SLTM SMAP2 SMARCC2 SMARCD1 SMC4 SMIM13 SMIM7 SMUG1 SNAPC3 SNRNP27 SNRNP70 SNRPA SNRPA1 SNRPD3 SNX1 SNX12 SNX17 SNX20 SNX33 SNX5 SOCS2 SOD2 SON SORBS3 SORCS2 SORD SPAG5 SPATA24 SPATA2L SPATA7 SPDYE3 SPG11 SPPL2B SPRYD3 SREBF1 SREK1 SRGAP2 SRP9 SRPK1 SRPK3 SRRM2 SRRT SRSF1 SRSF10 SRSF11 SRSF3 SRSF5 SRSF6 SRSF7 SRSF9 SS18L1 SSBP4 SSH3 SSNA1 SSR1 SSR2 SSRP1 ST7L STAC3 STAT2 STAT6 STIL STING1 STK10 STK11IP STK4 STMN1 STOML2 STRADA STRIP1 STX4 STXBP2 STXBP3 STXBP5 STYX SUGP2 SUN2 SUOX SUPT20H SUPT7L SUZ12 SYMPK SYTL1 TADA3 TAF11 TAF13 TAF1C TAF1D TAF7 TAOK2 TAOK3 TAPBPL TARBP1 TARDBP TAX1BP1 TBC1D10C TBC1D12 TBC1D20 TBC1D9B TBCE TBP TBX18 TCEA2 TCEAL8 TCERG1 TCF3 TCIRG1 TCP1 TECPR1 TENT2 TEX30 TFCP2 TFDP1 TFEC TFRC TGOLN2 THEM6 THOC1 THOC6 THUMPD1 TIA1 TIAL1 TIMELESS TIMM17B TIMM21 TIMM23B TIMMDC1 TINF2 TJAP1 TK2 TLCD1 TLCD3A TLCD4-RWDD3 TLDC2 TLE3 TMCC1 TMCO4 TMED4 TMEM109 TMEM138 TMEM161A TMEM168 TMEM170A TMEM183A TMEM184C TMEM205 TMEM214 TMEM219 TMEM250 TMEM259 TMEM268 TMEM33 TMEM41B TMEM43 TMEM79 TMEM80 TMEM86B TMOD3 TMUB2 TMX2 TNFAIP2 TNFRSF10B TNFRSF1A TNFSF13 TNPO2 TOMM40 TONSL TOP2A TOP2B TOPBP1 TOR2A TP53I13 TPM3 TPM4 TPP2 TPT1 TRA2A TRA2B TRABD TRAF4 TRAF7 TRAPPC11 TRAPPC5 TRERF1 TRIM14 TRIM21 TRIM28 TRIM33 TRIM35 TRIM41 TRIM46 TRIM5 TRIM59 TRIP12 TRIP13 TRIP6 TRMT1 TRMT112 TRMT13 TRMT2A TROAP TRPC4AP TRPM2 TSACC TSEN2 TSLIG2 TSN TSNAX TSSC4 TTC1 TTC14 TTC9C TTF2 TTI1 TTLL3 TTN TTYH3 TUBE1 TUBGCP3 TUBGCP6 TUFM TULP3 TWNK TXNIP TYK2 TYROBP TYW2 TYW3 U2AF2 U2SURP UAP1 UAP1L1 UBA3 UBA52 UBA7 UBAP2L UBE2D2 UBE2D3 UBE2G2 UBE2M UBE2Q1 UBE2T UBL4A UBL5 UBP1 UBR5 UBXN1 UBXN11 UBXN4 UBXN6 UHRF2 ULK3 UNC119 UNC13D UNC45A UPF1 UPF3A UQCRC1 UQCRC2 UQCRH URI1 USF1 USP19 USP20 USP21 USP3 USP34 USP36 USP39 USP7 UTP6 VAT1 VAV1 VDAC2 VEGFA VIM VPS28 VPS29 WAC WAPL WBP2 WDR26 WDR27 WDR33 WDR4 WDR45B WDR5 WDR55 WDR6 WDR74 WDR90 WDR91 WDTC1 WRAP73 XAB2 XAF1 XIAP XPNPEP1 XPO1 XPOT YARS1 YBX1 YDJC YKT6 YME1L1 YTHDC2 YY1AP1 ZBED11 ZBED5 ZBTB35 ZBTB38 ZBTB44 ZBTB46 ZBTB47 ZC3H11A ZC3HAV1L ZCCHC14 ZDHHC18 ZDHHC20 ZDHHC6 ZDHHC7 ZEB2 ZFC3H1 ZFYVE1 ZIC2 ZKSCAN1 ZMIZ2 ZMYM2 ZMYND19 ZNF101 ZNF117 ZNF12 ZNF148 ZNF207 ZNF213 ZNF224 ZNF275 ZNF282 ZNF316 ZNF324 ZNF384 ZNF394 ZNF429 ZNF430 ZNF438 ZNF480 ZNF500 ZNF512B ZNF513 ZNF516 ZNF518A ZNF589 ZNF592 ZNF598 ZNF621 ZNF655 ZNF692 ZNF740 ZNF746 ZNF747 ZNF76 ZNF766 ZNF773 ZNF775 ZNF814 ZNF841 ZNF865 ZNG1A ZNG1B ZNHIT6 ZRANB2 ZSCAN31 ZSWIM8 ZSWIM9 ZWINT ZXDC ZYG11B ZYX

Column: NIHMS1539058-supplement-Table_S2.xlsx-Table_2_3-Supplementary_Table_2_3_List_of_the_differentially_used_retained_introns_detected_in_the_transcriptome_of_THP-1_cells_using_DEXSeq_algorithm
Caption: 2974 retained introns (RIs) in the transcriptome of THP-1 cells (Extended Data Fig. 4a, **Supplementary Table 2**)
Genes (258): ACIN1 ACTR1B ADAM10 ADAR ADRM1 AKT1 ALDOA ANAPC1 ANKZF1 AP2A1 AP5Z1 ARHGAP4 ARHGEF11 ARHGEF7 ATIC BRAT1 CAPZA1 CASP1 CCM2 CCT3 CD37 CDK13 CDK5RAP1 CENPV CERS2 CGGBP1 CHD1L CMTR1 CNPY3 COA6 COLGALT1 COMMD3 COPB1 COPS5 COQ9 CORO1A COX4I1 COX7A2 CPAP CSK CSNK1D CSNK1E CTPS1 CYTH2 CYTH4 DDX23 DDX27 DDX5 DENND4B DLST DMXL2 EIF2A EIF3B EIF3G EIF3M EIF4G1 EIF6 ENTR1 EPHX1 ERCC3 FAM32A FASTKD4 FDPS FES GANAB GAPDH GART GLYR1 GMFG GNL3 GPR108 GRINA GRK2 GTF3C2 GTPBP2 HBS1L HMG20B HMGA1 HNRNPH1 HNRNPUL1 HSF1 HSP90AB1 IDH1 IKBKB ILF2 ILKAP IMPDH1 INPPL1 IRAK1 IRF8 IST1 IVNS1ABP JAK2 JMJD1C KDM2B LAMP1 LRP3 LRRC41 LTV1 LYST MAF1 MAN2A2 MAN2B1 MARCHF7 MCRIP2 MDN1 MED23 MFSD2A MICAL1 MLC1 MLST8 MOV10 MPHOSPH6 MRC2 MRPL4 MTA2 MTCH1 MTSS2 MYB MYH9 MYO1F MYO1G N4BP2L2 NABP2 NADK NCKAP1L NDUFA10 NDUFS2 NDUFV1 NONO NOP2 NOP53 NOP56 NRDC NSMAF NUF2 NXF3 ORC2 OSBPL5 P3H1 P4HB PARVG PCBP2 PCID2 PCM1 PDCD11 PDCD2 PFDN5 PHKG2 PIH1D1 PIK3CD PIWIL4 PNKP POGZ POLD1 POLD2 POLG POLR1C PPP4C PPP6R1 PRKCD PRPF3 PRRC2C PSD4 PSMD6 PTBP2 PTK2B PTOV1 PTPMT1 PTPN2 PTPN6 PYGL QSOX1 RACK1 RAD21 RANBP1 RBBP7 RBM17 RBM26 RBM5 RER1 RET RNF123 RPL22 RPL24 RPL27 RPL30 RPL7 RPN2 RPS11 RPS14 RPS27A RPS7 SAP30BP SEH1L SELENOS SEPTIN2 SERP1 SETDB1 SHKBP1 SLC16A3 SLC17A9 SLC25A3 SLC2A5 SLC66A1 SLC75A1 SMAP2 SMARCC2 SMC4 SNX5 SPAG5 SRPK1 STAT2 STAT6 STING1 STK10 STK4 STOML2 STRIP1 STX4 STXBP2 STXBP3 SUN2 SUZ12 SYMPK SYTL1 TAF1D TBX18 TCERG1 TFDP1 TIMMDC1 TMEM183A TMEM43 TNFRSF1A TOMM40 TONSL TOPBP1 TPP2 TRA2A TSN TUFM TYK2 TYROBP UAP1 UBA3 UBE2D3 UHRF2 UPF3A UQCRC1 UTP6 VPS28 XAB2 XPNPEP1 XPOT YY1AP1 ZNF76 ZNG1A ZRANB2

Column: NIHMS1539058-supplement-Table_S2.xlsx-Table_2_3-Unnamed_1
Caption: 2974 retained introns (RIs) in the transcriptome of THP-1 cells (Extended Data Fig. 4a, **Supplementary Table 2**)
Genes (257): ACIN1 ACTR1B ADAM10 ADAR ADRM1 AKT1 ALDOA ANAPC1 ANKZF1 AP2A1 AP5Z1 ARHGAP4 ARHGEF11 ARHGEF7 ATIC BRAT1 CAPZA1 CASP1 CCM2 CCT3 CD37 CDK13 CDK5RAP1 CENPV CERS2 CGGBP1 CHD1L CMTR1 CNPY3 COA6 COLGALT1 COMMD3 COPB1 COPS5 COQ9 CORO1A COX4I1 COX7A2 CPAP CSK CSNK1D CSNK1E CTPS1 CYTH2 CYTH4 DDX23 DDX27 DDX5 DENND4B DLST DMXL2 EIF2A EIF3B EIF3G EIF3M EIF4G1 EIF6 ENTR1 EPHX1 ERCC3 FAM32A FASTKD4 FDPS FES GANAB GAPDH GART GLYR1 GMFG GNL3 GPR108 GRINA GRK2 GTF3C2 GTPBP2 HBS1L HMG20B HMGA1 HNRNPH1 HNRNPUL1 HSF1 HSP90AB1 IDH1 IKBKB ILF2 ILKAP IMPDH1 INPPL1 IRAK1 IRF8 IST1 IVNS1ABP JAK2 JMJD1C KDM2B LAMP1 LRP3 LRRC41 LTV1 LYST MAF1 MAN2A2 MAN2B1 MARCHF7 MCRIP2 MDN1 MED23 MFSD2A MICAL1 MLC1 MLST8 MOV10 MPHOSPH6 MRC2 MRPL4 MTA2 MTCH1 MTSS2 MYB MYH9 MYO1F MYO1G N4BP2L2 NABP2 NADK NCKAP1L NDUFA10 NDUFS2 NDUFV1 NONO NOP2 NOP53 NOP56 NRDC NSMAF NUF2 NXF3 ORC2 OSBPL5 P3H1 P4HB PARVG PCBP2 PCID2 PCM1 PDCD11 PDCD2 PFDN5 PHKG2 PIH1D1 PIK3CD PIWIL4 PNKP POGZ POLD1 POLD2 POLG POLR1C PPP4C PPP6R1 PRKCD PRPF3 PRRC2C PSD4 PSMD6 PTBP2 PTK2B PTOV1 PTPMT1 PTPN2 PTPN6 PYGL QSOX1 RACK1 RAD21 RANBP1 RBBP7 RBM17 RBM26 RBM5 RER1 RET RNF123 RPL22 RPL24 RPL27 RPL30 RPL7 RPN2 RPS11 RPS14 RPS27A RPS7 SAP30BP SEH1L SELENOS SERP1 SETDB1 SHKBP1 SLC16A3 SLC17A9 SLC25A3 SLC2A5 SLC66A1 SLC75A1 SMAP2 SMARCC2 SMC4 SNX5 SPAG5 SRPK1 STAT2 STAT6 STING1 STK10 STK4 STOML2 STRIP1 STX4 STXBP2 STXBP3 SUN2 SUZ12 SYMPK SYTL1 TAF1D TBX18 TCERG1 TFDP1 TIMMDC1 TMEM183A TMEM43 TNFRSF1A TOMM40 TONSL TOPBP1 TPP2 TRA2A TSN TUFM TYK2 TYROBP UAP1 UBA3 UBE2D3 UHRF2 UPF3A UQCRC1 UTP6 VPS28 XAB2 XPNPEP1 XPOT YY1AP1 ZNF76 ZNG1A ZRANB2

Column: NIHMS1539058-supplement-Table_S2.xlsx-Table_2_4-Unnamed_1
Caption: 2974 retained introns (RIs) in the transcriptome of THP-1 cells (Extended Data Fig. 4a, **Supplementary Table 2**)
Genes (297): ACIN1 ACTR1B ADAM10 ADAR ADRM1 AKT1 ALDOA ANAPC1 ANKZF1 AP2A1 AP5Z1 ARHGAP4 ARHGAP45 ARHGEF11 ARHGEF7 ARRDC2 ASNS ATF4 ATIC AUP1 BRAT1 CAPZA1 CARD9 CASP1 CCM2 CCT3 CCT8 CD33 CD37 CDK13 CDK5RAP1 CENPV CERS2 CGGBP1 CHD1L CMTR1 CNPY3 COA6 COLGALT1 COMMD3 COPB1 COPS5 COQ9 CORO1A COX4I1 COX7A2 CPAP CSK CSNK1D CSNK1E CTPS1 CYTH2 CYTH4 DDX23 DDX27 DDX5 DENND4B DLST DMXL2 DTYMK EEF1A1 EIF2A EIF3G EIF3M EIF4A1 EIF4G1 EIF4G2 EIF6 ENTR1 EPHX1 ERCC3 FAM32A FASTKD4 FES GANAB GAPDH GART GLYR1 GMFG GNL3 GOLGA3 GPR108 GRINA GRK2 GRSF1 GTF3C2 GTPBP2 HBS1L HDAC1 HMG20B HNRNPA2B1 HNRNPH1 HNRNPH3 HNRNPLL HNRNPUL1 HSF1 HSP90AB1 HYAL3 IDH1 IKBKB ILF2 ILKAP IMPDH1 INPPL1 IRAK1 IRF8 IST1 IVNS1ABP JAK2 JMJD1C KDM2B LAMP1 LMO2 LRCH3 LRP3 LRRC41 LTV1 LYST MAF1 MAN2A2 MAN2B1 MARCHF7 MATR3 MBD1 MBD4 MCM3AP MCRIP2 MDN1 MED23 METTL25B MFSD2A MICAL1 MLST8 MORF4L2 MOV10 MPHOSPH6 MRC2 MRPL20 MRPL4 MRPL9 MS4A6A MTA2 MTCH1 MTSS2 MYB MYH9 MYO1F MYO1G N4BP2L2 NABP2 NADK NCKAP1L NDUFA10 NDUFS2 NDUFV1 NME2 NONO NOP2 NOP53 NOP56 NPEPL1 NRDC NSMAF NT5DC2 NUF2 NXF3 ORC2 OSBPL5 P3H1 P4HB PARVG PCBP2 PCID2 PCM1 PDCD11 PDCD2 PFDN5 PHKG2 PIH1D1 PIK3CD PIP4P1 PIWIL4 PNISR PNKP POGZ POLD1 POLD2 POLG POLR1C PPP4C PPP6R1 PRKCD PRPF3 PRRC2C PSD4 PSMB1 PSMB4 PSMD6 PTBP2 PTK2B PTOV1 PTPMT1 PTPN2 PTPN6 PYGL QSOX1 RAC2 RACK1 RAD21 RBBP7 RBM17 RBM26 RBM5 RCC2 RER1 RESF1 RET RNF123 RNF166 RPL22 RPL24 RPL7 RPN2 RPS11 RPS14 RPS27A RPS6 SAP30BP SEH1L SELENOS SERP1 SETDB1 SHKBP1 SIRT7 SLC16A3 SLC17A9 SLC25A3 SLC2A5 SLC66A1 SLC75A1 SMAP2 SMARCC2 SMC4 SNX5 SPAG5 SRPK1 SSNA1 STAT2 STAT6 STING1 STK10 STK4 STOML2 STRIP1 STX4 STXBP2 STXBP3 SUN2 SUZ12 SYMPK SYTL1 TAF1D TBX18 TCERG1 TCIRG1 TFDP1 TIMMDC1 TMEM183A TMEM43 TNFRSF1A TOMM40 TONSL TOPBP1 TPP2 TRA2A TSN TUFM TXNIP TYROBP UAP1 UBA3 UBA52 UBE2D3 UBP1 UHRF2 UPF3A UQCRC1 UTP6 VPS28 XAB2 XPNPEP1 YY1AP1 ZNF518A ZNF589 ZNF76 ZNG1A ZRANB2
